Source: Rummagene, which extracts columns of genes from supplementary tables. Genes are given as human symbols even where the study used another organism, and not in the table's order.

Genes (57): ACVRL1, ADM, ALDH4A1, ANGPT1, ANGPT2, ANGPT4, ANGPTL4, AURKA, AURKB, AURKC, BAG1, BCL2, BIRC5, BMI1, BMP1, BMP2, BMP4, BMP7, BSG, BST1, CA9, CAV1, CAV2, CCL2, CD24, CD36, CD44, CD47, CD68, CDH11, CDH13, CDH5, CLDN4, CSF2, CSK, CTNNB1, CTSV, CXCL1, CXCL12, CXCL2, DDIT4, DLG1, DLL4, EDN1, EGFR, EGLN1, EPAS1, EPCAM, EPHA2, ERBB2, ESR1, F11R, FABP5, FGF1, FGF2, FGFR1, GRK2
Column: oncotarget-07-24217-s002.docx-0-Gene_Symbol
Caption: (HR) for the association between the gene expression values and PFS is presented on **Supplementary Table**

Genes (57): CXCL8, FGFR4, FLT1, FLT4, FLVCR2, FN1, FOXC2, FYN, GABPA, GAL, GRB7, GSTM1, HBB, HELT, HES1, HIF1A, HMBS, HOXB13, ID1, ID2, ID3, ID4, IGF1R, IGFBP2, IGFBP3, IHH, IL13, IL17RB, IL23A, IL6, ITGB2, JAG1, JAG2, JAM2, JAM3, KDR, KIT, KLF4, LOX, LOXL2, MAML1, MAML2, MAML3, MBTPS1, MET, MKI67, MMP11, MUC1, MYBL2, NCAM1, NDRG1, NODAL, NOTCH1, NOTCH2, NOTCH3, NOTCH4, VEGFD
Column: oncotarget-07-24217-s002.docx-0-Gene_Symbol_1
Caption: (HR) for the association between the gene expression values and PFS is presented on **Supplementary Table**

Genes (56): NRP1, NRP2, OCLN, PARK7, PAX8, PDGFRA, PDGFRB, PDK1, PGR, PLAU, PLOD1, PPBP, PTGS2, PTK2B, PTK6, PTPRC, REL, ROBO1, ROBO4, RRAGD, RUNX1, S1PR1, SERPINB2, SERPINE1, SHH, SLC16A1, SLC16A3, SLC16A4, SLC2A1, SLC39A6, SPARC, SPP1, STAT3, TCF3, TEK, TGFB1, TGFB2, TGFB3, TGFBR1, TGFBR2, THBS1, TIE1, TIMP1, TJP1, TNFRSF11A, TNFSF11, TP63, TWIST1, TWIST2, UCHL1, VEGFA, VEGFC, VHL, VIM, ZEB1, ZEB2
Column: oncotarget-07-24217-s002.docx-0-Gene_Symbol_2
Caption: (HR) for the association between the gene expression values and PFS is presented on **Supplementary Table**

Genes (11): ACVRL1, CXCL8, DDIT4, FABP5, FN1, HES1, HMBS, PGR, PLAU, REL, SLC39A6
Column: oncotarget-07-24217.nxml--Gene
Caption: (GC-model). The G-model included 11 genes (SLC39A6, REL, IL8, FN1, PLAU, HES1, HMBS, DDIT4, FABP**5**)  Combined genetic and clinical model (GC-model)Disease-free interval(≥24 vs < 24 months)Estrogen-receptor(positive vs negative)Prior anthracyclines and taxanes (yes vs no)Prior lines for metastatic disease (≥ 1 vs 0)Metastatic location(< 3 locations and no liver involvement vs ≥ 3 or hepatic)RELFN1NOTCH3DDIT4IL8ADRBK1FABP5PLAUHMBSPTK2BTHBS1SLC39A6TCF3

Genes (13): CXCL8, DDIT4, FABP5, FN1, GRK2, HMBS, NOTCH3, PLAU, PTK2B, REL, SLC39A6, TCF3, THBS1
Column: oncotarget-07-24217.nxml--Variable

Paper: PMC5029696
